Gene lists read by software from the paper's tables and supplementary files (Rummagene). Names were converted to human gene symbols, whatever the organism studied; row order is not kept.

Genes (19): RASGRP1, TMC1, RTN1, CD74, ATP1A3, PID1, NSUN7, GLIPR2, GRAMD2A, FCMR, OAS2, FLRT3, SLAMF7, GAB3, ADAM19, NDRG4, MX1, RPS6KL1, SIDT1
Column: 11357_2023_879_MOESM5_ESM.pdf-1-TRAF1

Paper: PMC10828162
